Source: Rummagene, which extracts columns of genes from supplementary tables. Genes are given as human symbols even where the study used another organism, and not in the table's order.

Genes (425): AARS1 ABCA1 ABRAXAS2 ACSL6 ACTR1A ADAM10 ADAM9 ADAMTS5 ADCY6 ADGRL2 AFTPH AKIRIN2 AMER1 AMER2 ANKFY1 ANKIB1 ANKRD12 ANKRD52 ANO6 AP2B1 APPBP2 AQP4 ARHGAP19 ARL15 ATF6 ATG14 ATOSA ATP11A BACH1 BAG2 BAZ2B BCL2L1 BCL2L2 BCL9 BICC1 BIRC6 BMP2 BMP2K C1R C20orf144 C6orf47 CACNA1C CADM3 CALCOCO2 CALU CAMK2N1 CAND1 CAPN1 CCDC85C CCNYL1 CDH11 CDK17 CDK8 CDYL CELF1 CELF2 CEMIP CEP63 CERCAM CHIC2 CHRM3 CISD1 CLIC2 CLSTN2 CORO2A CREB1 CREB3L1 CRTC3 CTCF CTSV CTTNBP2 CUL3 CYTH2 DAG1 DCUN1D3 DENND2B DGKH DNAJB4 DNM3 DOK4 DPP10 DPYSL2 DTNA DYNC1LI2 EAF1 EEIG1 EGR2 EHD4 EIF2AK2 EIF4G2 ELAVL2 ENTPD5 EPB41L2 ERBB4 ERBIN ERC2 ERLEC1 EXTL1 FADS1 FBN1 FBN2 FBXL4 FBXO45 FCHO2 FECH FEN1 FES FGF9 FKBP4 FLRT2 FNDC5 FOXN2 FOXP2 FRAS1 FUT1 FXR1 FYCO1 GALNT16 GIT1 GLI3 GLIPR1 GLRX5 GLUL GNG12 GPD1L GPR107 GPR161 GPR85 GPRIN3 GUCD1 HAND2 HDAC4 HDAC7 HDGFL3 HEG1 HEY1 HMBOX1 HMGN5 HNRNPH3 HS2ST1 HSPA13 HSPA4L IFFO2 IGF1R IGFBP5 IGSF3 IKZF3 IL1RAPL1 IMPG1 IPO7 IPPK JAG1 JMJD7-PLA2G4B KAT2B KATNBL1 KBTBD2 KCND3 KDM5A KDM7A KIAA0753 KIF1B KLF6 KLF9 KLHL5 KLK10 LAMC1 LAMP2 LANCL3 LCOR LDLR LHFPL2 LHX2 LHX9 LMAN1 LMNB1 LRAT LRP4 LRRC75A LSM14B LYSMD3 MAGI2 MAPK1 MAPK4 MARK1 MATR3 MECOM MED13 MED28 METTL8 MFHAS1 MGAT1 MICAL3 MID2 MIER3 MINPP1 MIPOL1 MLIP MMD MNS1 MOB1B MOB3A MPP2 MSMP MTSS1 MYCBP2 MYH9 MYO10 NAA20 NAALADL2 NCKAP1 NCOA1 NCS1 NCSTN NDRG3 NDST1 NECTIN3 NFAT5 NFE2L2 NFYA NIPA1 NLK NOG NPL NPR3 NT5C1A NUCKS1 NUFIP2 NUMBL OGT OSBPL6 OSTM1 OTULINL PABPC1L2A PABPC1L2B PAFAH1B2 PAK4 PALM2AKAP2 PANK3 PARD6B PAX5 PAX6 PAX9 PBRM1 PDE7A PDGFRA PEDS1 PEDS1-UBE2V1 PFN2 PGAP3 PGP PHACTR2 PHF6 PIN1 PITX2 PLD2 PLEKHG3 PLOD1 POGK POLR3H POMGNT1 PPARGC1A PPP1CC PPP1R12A PPP1R9A PPTC7 PROX2 PRPF38A PRR14L PRRG1 PSMF1 PSRC1 PTBP3 PTP4A3 PURB PXMP4 RAB10 RAB11A RABIF RAD1 RAD54L2 RALA RALGPS1 RALGPS2 RAN RAP1B RAP2B RASSF2 RBM39 RC3H1 REST RFFL RFX7 RGMB RIC1 RIC8B RLIM RNF169 RNF19A ROR1 RPS6KA3 RPS6KA6 S1PR1 SAP30 SATB2 SBF1 SBNO1 SCRN1 SEC22C SEL1L SENP5 SERPINC1 SH3D19 SHF SHROOM3 SIAH1 SLAIN1 SLC29A4 SLC2A1 SLC30A5 SLC38A2 SLC39A9 SLC41A2 SLC44A2 SLC68A1 SLC6A6 SLC71A1 SLF2 SLMAP SMAD2 SMARCC2 SMCR8 SMOC2 SMURF1 SNTB2 SNX12 SNX2 SNX27 SOCS7 SORCS1 SOX4 SP4 SPRED1 SPRY1 SPRY4 SRCAP STC2 STK3 STOX2 STRADB STRN SULF1 SULF2 SUSD6 SYS1 TAF9B TBC1D12 TBC1D22B TEAD1 TENT5A TFCP2 TGFBR1 THRA TIMM23 TJP1 TLR4 TM7SF3 TMEM115 TMEM120B TMEM123 TMEM168 TMEM218 TMEM260 TMEM50A TMEM98 TMOD2 TNN TOP2B TP53INP1 TPCN1 TPGS2 TRIM44 TRIO TRMT61B TSC22D2 TSPAN12 TSPAN17 TSSK2 TTK TTYH2 TTYH3 TULP4 UBE2I UBE2J1 UBE2V1 UBR5 UBXN7 USP6NL UST VCPIP1 VEGFA VEZF1 WASF1 WBP1L WDFY3 WDR37 WEE1 WNK4 WNT1 WNT9A YES1 YOD1 YWHAG ZBTB10 ZBTB20 ZBTB41 ZBTB7A ZC3HAV1 ZDHHC20 ZHX1 ZNF639 ZNF652 ZNF710 ZNF74 ZNF800 ZNF827
Column: 13287_2019_1344_MOESM1_ESM.xlsx-TargetScan7-The_outcome_of_target_gene_prediction_for_miR-140-5p
Caption: proliferation, growth, migration, and apoptosis as well as carcinogenesis or inhibition of cancers [5–8]. miR-**1**  The outcome of target gene prediction for miR-140-5p. The results showed that Wnt1 may be one of the target genes of miR-140-5p (red part). (XLSX 58 kb)

Paper: PMC6664499
